Paper: PMC11711461
Source: Rummagene, which extracts columns of genes from supplementary tables. Genes are given as human symbols even where the study used another organism, and not in the table's order.

Column: 41598_2025_85599_MOESM1_ESM.docx-0-Gene
Genes (8): ENG FLT1 HK2 LDHA LEP OCRL PIK3CB PKM
